Paper: PMC6081411 (part 3 of 3)
Source: Rummagene, which extracts columns of genes from supplementary tables. Genes are given as human symbols even where the study used another organism, and not in the table's order.

Column: 41598_2018_29992_MOESM7_ESM.xlsx-cluster_3_CNA-Table_S6E_List_of_copy_number_alterations_CNAs_associated_with_tumors_from_SNF_cluster_3
Caption: due to CNVs in the tumors that constitute the three SNF clusters (Supplementary Table **S6**)  Table S6
Genes (716): A2ML1 AADACL2 AAMP AARS2 ABCA9 ABI1 ABL2 ABRAXAS1 ACKR3 ACVR1 ACVR1B ACVR2A ADGRA2 AFDN AFF1 AFF3 AGO2 AHNAK2 AKAP9 AKT1 AKT2 AKT3 ALK AMER1 ANKRD11 ANKRD12 APH1A AR ARAF ARFRP1 ARHGAP26 ARHGAP35 ARID1B ARID5B ARNT ASH2L ASMTL ASPSCR1 ASXL1 ASXL2 ASXL3 ATM ATN1 ATP10A ATP1B4 ATRX AURKA AXIN1 AXIN2 AXL B2M B4GALT3 BABAM1 BACH1 BBC3 BCL10 BCL11A BCL11B BCL2 BCL2L1 BCL3 BCL6 BCL7A BCL9 BCORL1 BCR BIRC2 BIRC3 BLM BLTP1 BMPR1A BRAF BRCA1 BRCA2 BRD4 BRIP1 BRSK1 BTG1 BTG2 BTK BUB1B CAD CAMTA1 CANT1 CASP8 CBFA2T3 CBLC CCDC160 CCDC6 CCND1 CCND2 CCND3 CCNE1 CCNL1 CD22 CD274 CD58 CD70 CD79A CD79B CDC42 CDC73 CDK4 CDK6 CDKN1A CDKN1B CDKN2A CDKN2B CDKN2C CDX2 CEBPA CENPA CEP43 CHCHD7 CHD2 CHD4 CHIC2 CIC CIITA CKS1B CLTCL1 CNRIP1 CNTRL COP1 COX6C CRBN CREB3L1 CREB3L2 CREBBP CRKL CRLF2 CRTC1 CRTC3 CSDE1 CSF3R CTNNA1 CUL4A CUL4B CUX1 CXCR4 CYLD CYSLTR2 D2HGDH DAXX DCUN1D1 DDB2 DDIT3 DDR2 DDX10 DDX5 DEK DIS3 DKK1 DKK2 DKK4 DMD DNAJB1 DNMT1 DNMT3A DNMT3B DOCK2 DOT1L DROSHA DUSP2 DUSP4 E2F3 EBF1 ECT2L EGFL7 EGR3 EIF2B1 EIF4A2 EIF4E EIF4EBP1 ELF3 ELF4 ELK4 ELL ELN ELOC ELP2 EML4 EMSY EPAS1 EPCAM EPHA10 EPHA2 EPHA5 EPHA6 EPHB1 EPHB3 EPHB4 EPHB6 EPPK1 EPS15 ERBB4 ERC1 ERCC2 ERCC5 ERF ERG ERRFI1 ESCO1 ESCO2 ESR1 ETS1 ETV5 ETV6 EWSR1 EXT1 EXT2 EZH1 EZH2 EZR FAF1 FANCA FANCC FANCD2 FANCE FANCF FANCI FANCL FAT1 FAT3 FAT4 FBXO11 FBXO31 FCGR2B FCRL4 FEV FGF10 FGF12 FGF14 FGF19 FGF23 FGF3 FGF4 FGF6 FGF7 FGFR1 FGFR2 FGFR4 FH FIP1L1 FLCN FLI1 FLT1 FLT3 FLT4 FOXL2 FOXO1 FOXO3 FOXO4 FRS2 FUBP1 FUS GATA1 GATA3 GLI1 GLI3 GMPS GNA13 GNAQ GOLGA5 GOPC GPC3 GPS2 GREM1 GRIN2A GSK3B H1-2 H1-3 H1-4 H2AC11 H2AC16 H2AC17 H2AC6 H2BC11 H2BC12 H2BC17 H2BC5 H3-3A H3-3B H3-4 H3-5 H3C1 H3C10 H3C11 H3C12 H3C13 H3C14 H3C2 H3C3 H3C4 H3C6 H3C7 H3C8 H4C9 HDAC1 HDAC4 HERPUD1 HEY1 HGF HIP1 HMGA2 HNRNPA2B1 HOOK3 HOXA11 HOXA13 HOXA9 HOXC11 HOXC13 HSP90AB1 ICE1 ICOSLG ID3 IDH2 IFNGR1 IGF1R IGFBP7 IKBKB IKBKE IL10 IL2 IL6ST IL7R INHA INHBA INPP4A INPP5D INPPL1 INSR INSRR IRF4 IRF8 IRS2 ITGAL JAK1 JAK2 JAK3 JARID2 JAZF1 JUN KAT6A KCNJ5 KDM2B KDM4C KDM5A KDR KDSR KEAP1 KIAA1549 KIF5B KIT KLF4 KLF6 KLHL6 KLK2 KMT2B KMT2C KMT5A KNL1 KNSTRN KRAS LATS1 LCK LCP1 LEF1 LGR6 LHFPL6 LMO2 LPP LRIG3 LRP1B LRP5 LRRK2 LYN MAF MAGEE1 MAGI2 MAML2 MAP3K1 MAP3K13 MAP3K14 MAP3K4 MAP3K6 MAP3K8 MAP4K4 MAPK1 MAPK3 MAPK8IP1 MAPKAP1 MCL1 MDC1 MDM4 MECOM MED12 MEF2A MEF2B MIB1 MITF MLF1 MLLT1 MLLT10 MLLT11 MLLT3 MNX1 MPL MRE11 MSH2 MSH6 MSN MTAP MTOR MUC1 MUTYH MYB MYC MYCL MYCN MYD88 MYH9 NBN NCOA1 NCOA2 NCOA3 NCOA4 NCOR2 NCSTN NDRG1 NEFH NEGR1 NF1 NF2 NFE2L3 NFIB NFKB1 NLRP3 NOD1 NONO NOTCH1 NOTCH2 NOTCH3 NOTCH4 NR1H2 NRAS NSD1 NSD3 NTRK1 NTRK2 NTRK3 NUF2 NUMA1 NUP93 NUTM1 NUTM2A NUTM2B OBSCN OMD P2RY8 PAG1 PAK1 PAK3 PARP1 PARP2 PASK PAX5 PAX7 PBX1 PC PCBP1 PCLO PCM1 PDCD1 PDCD1LG2 PDE4DIP PDGFRA PDK1 PDS5B PGR PHF6 PHOX2B PIK3C2G PIK3C3 PIK3CA PIK3CB PIK3CD PIK3CG PIK3R1 PIK3R2 PIK3R3 PIM1 PKM PLAG1 PLCG2 PLEC PLK2 PMS1 PNRC1 POFUT1 POGLUT1 POLD1 POLQ POU2AF1 POU5F1 PPARG PPM1D PPP2R1A PPP6C PRCC PRDM14 PRDM16 PREX2 PRKAA2 PRKAR1A PRKCI PRKN PRRX1 PRSS8 PSIP1 PTCH1 PTEN PTK2 PTPN2 PTPN22 PTPN6 PTPRD PTPRO PTPRS PTPRT RABEP1 RAC2 RAD21 RAD51 RAD51B RAD52 RAD54L RAF1 RANBP17 RAP1GDS1 RASGEF1A RB1 RBM10 RBM15 RBMX RECQL RECQL4 REL RELN RET RHEB RHOH RIT1 RMI2 RNF213 RNF43 ROR2 ROS1 RPGR RPL13 RPL22 RPL35A RPL5 RPS19 RPS6KB2 RPTOR RRAGC RRAS RSPO2 RSPO3 RTEL1 RUNX1 RUNX1T1 S1PR2 SBDS SDC4 SDHA SDHAF2 SDHC SEMG1 SERP2 SESN1 SESN2 SESN3 SET SETBP1 SGK1 SH2D1A SIN3A SKP2 SLC34A2 SLC45A3 SLX4 SMAD4 SMARCA1 SMARCA4 SMARCB1 SMYD3 SNED1 SNX29 SOCS1 SOCS2 SOCS3 SOS1 SOX17 SOX2 SOX4 SOX9 SPEN SPRED1 SRGAP3 SRSF2 SRSF3 SS18 SS18L1 SSX1 SSX4 STAG1 STAG2 STAT3 STAT4 STAT5A STAT5B STAT6 STK40 SYK SYNE1 TAF1 TAL1 TAL2 TAP1 TAP2 TBK1 TBL1XR1 TCEA1 TCF12 TCF3 TEK TENT5C TERT TET1 TET2 TET3 TFE3 TFEB TFPT TFRC TGFBR1 THRAP3 TICAM1 TIPARP TLR4 TLX3 TMEM127 TMPRSS2 TNFAIP3 TNFRSF14 TNFRSF17 TNFSF9 TNKS TOX TPM3 TPM4 TPR TPRX1 TRAF2 TRAF5 TRIM24 TRIM27 TRIM33 TRIP11 TRRAP TSHR TSHZ2 TSHZ3 TTL TUSC3 TYK2 TYMS U2AF1 U2AF2 UPF1 USP6 VEGFA VHL VTCN1 WAS WDCP WDR90 WHR1 WIF1 WNK1 WRN WT1 WWOX WWTR1 XIAP XPA XPC XPO1 XRCC2 YAP1 YES1 YY1AP1 ZFHX3 ZMYM2 ZMYM3 ZNF132 ZNF217 ZNF24 ZNF331 ZNF384 ZNF521 ZNF703 ZNF750 ZNF91

Column: 41598_2018_29992_MOESM7_ESM.xlsx-cluster_3_mutations-Table_S6F_List_of_mutations_associated_with_tumors_from_SNF_cluster_3
Caption: due to CNVs in the tumors that constitute the three SNF clusters (Supplementary Table **S6**)  Table S6
Genes (1226): A2M AARS2 ABAT ABCA12 ABCA4 ABCB1 ABCB4 ABCC1 ABCC2 ABCC5 ABCC9 ABCD4 ACACB ACAD10 ACADVL ACAP2 ACBD5 ACER3 ACOX3 ACSM2B ACSM4 ACTG1 ACTRT3 ACVR1B ACVR2A ADAD1 ADAM23 ADAM30 ADAMDEC1 ADAMTS2 ADAMTS5 ADARB2 ADGRE2 ADGRE5 ADGRG4 ADGRL3 ADGRV1 ADK ADNP2 ADRA1A ADSS2 AEBP1 AEBP2 AFF2 AFF3 AFG2B AGBL5 AGO4 AHNAK AIPL1 AK9 AKAP12 AKAP4 AKAP8 AKAP9 AKTIP ALDH18A1 ALDH3A1 ALDH3B1 ALDH3B2 ALG10B ALG13 ALOX12 AMBRA1 AMER3 ANAPC4 ANK2 ANKRD18B ANKRD30B ANKRD35 ANKRD36C ANKS1B ANKS4B AP5Z1 APEX1 APLF APOL2 ARHGAP17 ARHGAP24 ARHGAP29 ARHGAP42 ARID1A ARID1B ARID3B ARID4B ARL11 ARMC6 ASB10 ASB9 ASH2L ASIC1 ASNSD1 ASPA ASPM ASTN1 ASXL1 ASXL3 ATAD2B ATF4 ATG2A ATG3 ATP10D ATP13A2 ATP2B2 ATP2B4 ATP4A ATP9B AZI2 B3GALT2 B4GALNT3 B4GALT1 BACH2 BAHCC1 BCAN BCL2L12 BCL6B BCOR BDKRB1 BEST1 BEST3 BICC1 BICRAL BIN2 BLOC1S2 BLTP1 BLTP3A BMP1 BMP4 BMPER BNC2 BRF1 BRWD1 BTBD3 BTN3A3 BYSL C1GALT1 C2 C5AR2 CABIN1 CACNA1C CACNA1I CADM2 CALCOCO1 CALHM3 CAMK2D CAMTA2 CASKIN1 CASKIN2 CASP1 CASR CASZ1 CATSPER4 CATSPERE CC2D1B CCAR1 CCDC110 CCDC120 CCDC142 CCDC148 CCDC15 CCDC172 CCDC18 CCDC186 CCDC74A CCNF CCP110 CCS CD109 CD163L1 CD2 CD248 CD86 CDC27 CDCP1 CDH6 CDK15 CDK5RAP2 CDX4 CEL CENATAC CEP126 CEP170 CEP76 CEP95 CER1 CFAP206 CFAP44 CFAP46 CFAP54 CFAP65 CFH CFHR1 CFHR4 CHD1L CHD2 CHRNB4 CHST15 CILP CKAP5 CLCN4 CLEC18B CLRN2 CNGB3 CNN1 CNOT10 CNTN6 CNTNAP2 COBL COBLL1 COL10A1 COL11A1 COL15A1 COL16A1 COL18A1 COL22A1 COL25A1 COL4A2 COL5A2 COL6A5 COL7A1 COLQ COPE CORIN CORO2A CPEB3 CPN2 CPSF4 CPXM1 CRACD CRAT CREBBP CRISPLD1 CROCC CRYBG1 CSMD1 CSMD2 CSTF1 CSTF2 CTNNBL1 CTNND2 CTSO CUL7 CUL9 CYB5R1 CYFIP1 CYP26B1 CYP2B6 CYP4B1 CYP4F11 CYRIA CYRIB CYTH3 DAAM2 DARS1 DCAF1 DCC DCHS2 DCTN6 DDB1 DDHD1 DDOST DDR2 DDX11 DDX41 DDX55 DEFB113 DENND1A DENND3 DENND4C DENND5B DENND6A DGCR2 DGKG DGKI DHDDS DHX58 DIP2A DIP2C DISP2 DKKL1 DLGAP1 DLX6 DMD DMRT2 DMXL2 DNAAF3 DNAH1 DNAH14 DNAH17 DNAH2 DNAH6 DNAH7 DNAJC10 DNAJC6 DNHD1 DNMBP DNTT DOCK7 DOCK8 DOP1A DOT1L DPP8 DSCAML1 DSE DSPP DST DUSP29 DYNC1H1 DYNC2H1 DYNLT5 ECM1 ECPAS EDAR EEIG2 EFCAB6 EFEMP1 EGFR EGR2 EGR3 EHMT1 EIF1AX EIF2AK3 ELAPOR2 ELOA2 ELOVL6 EMILIN2 EMSY ENAH ENO3 ENOSF1 ENPP5 ENPP7 ENSA ENTPD7 EPAS1 EPB41L3 EPHA5 EPHA7 EPS8 ERAP2 ERBB4 ERCC6 ETS2 EVI5 EXO1 F5 FAM111A FAM135B FAM149B1 FAM170B FAM180B FAM193B FAM227A FAM3B FAM47B FAM86B1 FAM86B2 FAN1 FAR2 FARS2 FASLG FASTKD1 FASTKD3 FAT3 FAT4 FBLN2 FBN3 FBXL18 FBXL4 FBXL7 FBXW10 FBXW7 FCGBP FCRL5 FER1L6 FGFR2 FGFR3 FGL2 FHIP2B FKBP10 FKBP15 FLG FLG2 FLNC FLVCR1 FMN1 FMN2 FNBP4 FOCAD FOLH1 FPR1 FRAS1 FREM2 FRG1 FRMD3 FRMD6 FRMD7 FRMPD4 FST FUBP1 FXYD3 FXYD5 FYCO1 FZD1 G2E3 GABRA3 GALNT1 GALNT17 GAREM2 GARIN3 GASK1A GDPD5 GGN GIMAP7 GLB1L GLIPR1 GMEB1 GNPAT GNPTAB GOLGA6A GOLGA6D GOLGA6L2 GOLGA8G GON4L GPC5 GPD1 GPD2 GPR174 GPR179 GPR32 GPR84 GREB1L GRIK2 GRIN2B GRIN3B GRK1 GRM3 GRM5 GSDME GTF3C1 GUCY2D GYG2 GYS1 GZMA H6PD HADHB HAS1 HAUS6 HAUS8 HBP1 HCAR3 HCN3 HDAC1 HDAC4 HDAC5 HDGFL2 HEATR3 HECTD2 HECW2 HELQ HEPH HEPHL1 HERC4 HEYL HGD HGSNAT HIPK1 HJURP HLA-A HLA-B HLA-C HLA-DRB1 HLF HM13 HMCN1 HMGB4 HMGCS2 HNRNPA1 HNRNPU HOOK3 HOXA13 HPN HPS5 HRC HRH3 HRNR HS6ST1 HSD17B4 HSPA14 HTATSF1 HTR1A HUNK HUWE1 ID2 IFITM10 IFNK IFT38 IGBP1 IGSF1 IGSF10 IGSF8 IL10RB IL17RB IL1RAPL1 IL2RB ILKAP ING1 INHA INPP4A INTS1 INTS7 IQCF1 IQGAP1 IQGAP3 ITFG2 ITGA11 ITGAV ITGB4 ITPKB JMJD6 KANSL3 KATNB1 KAZN KCNAB1 KCNC2 KCNH5 KCNJ12 KCNJ4 KCNQ2 KCNS2 KCNU1 KCNV1 KCTD18 KCTD3 KDM5A KDM6B KDM7A KHSRP KIAA0825 KIAA1210 KIAA1958 KIF13A KIF20B KIF21A KIF21B KIF26B KIF5A KIF5C KIF7 KIR2DS4 KLHL32 KLHL38 KLHL4 KLHL7 KMT2C KMT2D KPNA2 KRT14 KRT38 KRTAP10-2 KRTAP4-16 KYAT1 L3MBTL1 L3MBTL4 LAMA1 LAMA2 LAMA3 LAMA5 LARGE1 LCA5L LCE2D LEKR1 LETMD1 LGI3 LGSN LIG3 LILRB3 LMNB1 LMOD1 LMX1B LOXHD1 LPA LPAR1 LPCAT3 LPIN3 LPXN LRBA LRIG2 LRP2 LRRC32 LRRC4B LRRC55 LRRCC1 LRRN2 LSM14B LSR LTBP2 LUZP1 LUZP2 LVRN LYG2 LYST MACF1 MAGEB6 MAGEL2 MAGI3 MAMSTR MAN2C1 MAP1A MAP3K12 MAP3K5 MAP3K8 MAP4K2 MAPK4 MAPK8IP3 MARK2 MASP2 MATCAP2 MATN1 MATN2 MBD6 MCC MCF2L2 MCHR2 MDGA1 MDM2 MDN1 MED12 MERTK MFSD1 MGAT4C MIA3 MICAL2 MIMS1 MKRN2 MLC1 MMP11 MOGAT3 MORN3 MPHOSPH8 MPP1 MROH2B MROH5 MROH8 MROH9 MRPL13 MRPL20 MRPL55 MRPL9 MRS2 MSI2 MTHFD1 MTMR2 MTREX MUC12 MUC16 MUC17 MUC4 MUC6 MX1 MX2 MXRA5 MYBPC2 MYBPC3 MYCBP2 MYEOV MYH14 MYH7B MYNN MYO15A MYO18A MYO5C MYO7B MYOM3 NABP2 NAF1 NAP1L2 NAT9 NAV2 NAV3 NBAS NBEAL2 NBN NBPF10 NCKAP1L NCOR1 NDC80 NDUFS2 NEB NEDD4L NEK5 NFATC4 NFE2L1 NHLRC1 NHSL2 NID1 NIPBL NKX2-6 NLRP3 NOD1 NOL4L NOS1AP NOTCH1 NOTCH3 NOTCH4 NPAS2 NPAS4 NR0B2 NR5A2 NRAP NRXN1 NSD2 NSUN3 NTSR2 NUP153 NUP35 NUSAP1 NWD1 OAS1 OBI1 OBSCN OCSTAMP OGDH ONECUT1 OPA1 OPRM1 OR10H2 OR10S1 OR10V1 OR11L1 OR1A2 OR1D5 OR2T27 OR2T34 OR2T35 OR4B1 OR4D10 OR4D6 OR51Q1 OR52A1 OR52J3 OR5AU1 OR5H1 OR5I1 OR6K2 OSBPL1A OSBPL3 OSCP1 OSMR OTOGL P2RY10 P3H1 P3H2 P4HB PABPC1 PACSIN1 PACSIN2 PAGE1 PAK3 PALB2 PAN3 PANX2 PAPPA2 PARP10 PASK PC PCDH11X PCDH19 PCDHA13 PCDHA9 PCDHB14 PCDHB16 PCDHB2 PCDHB5 PCDHGA5 PCDHGB4 PCDHGB7 PCNT PDE3A PDE6C PDLIM4 PDPR PEG3 PEX1 PGD PGGT1B PGLS PHACTR4 PHC3 PHEX PHF3 PHF8 PHLDA1 PIAS3 PIBF1 PIEZO1 PIK3CA PJA1 PKD1 PKD1L2 PKD2 PKHD1L1 PLA2G4F PLA2G7 PLCE1 PLCZ1 PLEKHB2 PLIN4 PLPBP PLXNA1 PLXNB2 PMFBP1 PMS1 PNKP PNO1 PNPLA1 PNPLA3 POLA1 POLD1 POLR2F PON3 POP1 POPDC1 POSTN POTEB POTEH POU2F1 POU2F2 PPEF1 PPIG PPM1B PPP1R3A PPP3CB PPRC1 PRB2 PRCC PRDM4 PRDM7 PRDM9 PREP PREX1 PREX2 PRKDC PROM1 PROM2 PROS1 PROX1 PRR21 PRSS38 PSG7 PSKH1 PSMD1 PSMD12 PTPA PTPN7 PTPRE PTPRO PTPRZ1 PUM3 PUS10 PXDNL PYROXD1 QPCTL RABGGTA RAD21L1 RANBP2 RAPGEF6 RB1CC1 RBM15B RBM19 RBM24 RBM26 RBM27 RBM42 RBM44 RBM4B RBMX RETSAT REXO2 RFC1 RFX7 RGL2 RGPD1 RGPD2 RGPD3 RGPD4 RGS17 RHBDF1 RIC8A RIMBP2 RIMBP3 RIMS1 RLF RNF111 RNF123 RNF182 RNF213 ROBO2 ROCK2 ROR1 RORC RPS6KA4 RPTN RPTOR RRN3 RRP12 RTL1 RUBCN RUFY3 RXFP4 RYR1 RYR2 SAAL1 SAGE1 SALL1 SAMD3 SCD5 SCFD2 SCG3 SCN10A SCN1A SEC31A SEC63 SEMA4D SEMA6C SERPINB3 SERTAD2 SERTAD3 SESN2 SETD1B SETDB1 SEZ6L2 SFRP1 SGCD SH3PXD2A SH3PXD2B SHE SHISA6 SHMT2 SHOC2 SI SIN3A SIPA1 SIRT5 SLAMF7 SLC12A4 SLC16A12 SLC16A13 SLC16A5 SLC17A7 SLC19A2 SLC22A14 SLC22A2 SLC22A6 SLC22A9 SLC23A3 SLC26A9 SLC29A3 SLC29A4 SLC2A11 SLC2A13 SLC30A1 SLC35H1 SLC44A5 SLC4A10 SLC4A5 SLC5A10 SLC5A11 SLC5A5 SLC60A1 SLC6A3 SLCO1C1 SLITRK3 SLITRK4 SMC1A SMCHD1 SMYD1 SNCAIP SNRPN SNTG1 SNX10 SOCS6 SOS1 SP1 SPART SPAST SPATS1 SPDYE2B SPDYE4 SPICE1 SPIRE1 SPO11 SPP1 SPPL3 SPRY1 SPTBN5 SRCAP SRP72 SRPK1 SRRM2 ST3GAL3 ST6GALNAC1 STAB1 STARD8 STAT4 STAT6 STK11IP STK4 STRBP STXBP5 SUDS3 SUGP1 SUPT5H SVEP1 SVOP SYBU SYMPK SYNC SYNE1 SYNE2 SYNE4 SYT16 TAF1 TANC1 TAOK3 TARS2 TAS2R10 TAS2R31 TAS2R43 TBC1D23 TBC1D25 TBC1D2B TBP TBX20 TBX3 TCN2 TCTN2 TDRD1 TDRD5 TECTA TEDC2 TENM1 TET3 TEX11 TEX15 TG TGFBR2 TGM4 THADA THAP7 THBS1 THRAP3 THSD7B TIAM2 TIPIN TKTL2 TLL1 TLL2 TLN1 TM4SF1 TMC2 TMC3 TMC4 TMEM131 TMEM18 TMEM270 TMEM51 TNFAIP2 TNFRSF19 TNP1 TNRC18 TNRC6A TNRC6B TOR1AIP1 TP53 TPSAB1 TRAM2 TRAPPC2 TRAPPC9 TRERF1 TRIM23 TRIM46 TRIM6 TRIM65 TRIM7 TRIM9 TRIT1 TRO TROAP TRPC7 TRPM6 TRUB1 TSHZ2 TSLIG3A TSPOAP1 TTN TTPA TULP3 TULP4 TWNK TXLNA TXNDC15 TXNDC16 TXNIP UBE2J1 UBE2J2 UBE3C UBN2 UBQLN2 UCK2 UCP2 UFL1 UGGT2 UGT1A10 UGT1A3 UGT2B15 UNC13C UNC5B UNC5C UNC5D UNC93A UNC93B1 USF3 USH2A USO1 USP1 USP12 USP36 USP37 USP5 USP9X USPL1 UTP14A VAC14 VAMP7 VANGL2 VCX3B VILL VIT VLDLR VN1R2 VNN2 VPS13C VPS26C VPS54 VSTM2B VWA5B2 WBP1 WDR17 WDR87 WNK1 WNK2 WRAP53 WTAP WWC3 XIRP1 XIRP2 XKR4 XKR9 XPNPEP3 XPO4 XPO5 YEATS2 YEATS4 YIPF7 ZBTB20 ZBTB24 ZBTB39 ZBTB40 ZBTB48 ZC3H11A ZC3H15 ZC3HAV1 ZDBF2 ZDHHC8 ZEB1 ZEB2 ZFHX4 ZFP28 ZFP30 ZFP91 ZFPM2 ZFR ZIC3 ZIM2 ZKSCAN1 ZKSCAN7 ZMYM3 ZNF100 ZNF181 ZNF20 ZNF214 ZNF230 ZNF233 ZNF234 ZNF283 ZNF285 ZNF320 ZNF335 ZNF407 ZNF417 ZNF462 ZNF469 ZNF513 ZNF526 ZNF536 ZNF540 ZNF544 ZNF569 ZNF626 ZNF649 ZNF66 ZNF687 ZNF69 ZNF705G ZNF71 ZNF716 ZNF732 ZNF778 ZNF841 ZNF875 ZNF99 ZP4 ZSCAN21 ZUP1 ZXDC

Column: 41598_2018_29992_MOESM8_ESM.xlsx-genes_and_miRNA-Unnamed_4
Caption: highest accuracy (90%) and F1 score metrics (see Methods) (Fig. 7B and Supplementary Table **S7**)  Table S7
Genes (159): ABAT ABCA6 ABCF1 ABHD6 ABLIM3 ABTB3 ALDH1A2 ANKHD1-EIF4EBP3 ANKS6 ARHGEF3 ART3 BCL11A BLACAT1 BMERB1 BYSL C11orf86 C1QTNF3 C1QTNF7 C2CD4D C4A CAPN13 CASP4 CCDC152 CCDC32 CDYL2 CHMP4C CHN2 CNRIP1 COBL CRHBP CXXC5 DAXX DCN DIO2 DNAJC22 DNMBP DUSP4 EHMT2 EN1 ENPP6 EPAS1 ETV3 FAM131C FOXA1 FOXP1 FRMD3 FZD4 GASK1B GDF15 GFRA3 GNA14 GNMT GRB14 HMGN4 HNMT HOXD3 HOXD8 IL4R IQGAP2 KCNK5 KCNK6 KCNMA1 KDM8 KLRG2 KRT9 LFNG LIPC LPAR6 LRFN5 LRIG1 MAF MAFB MAPK4 MED30 MKRN2OS MSLN MSX2 NAT1 NEK10 NFIA NOLC1 NR1I2 NUDCD1 NUP107 OPTN OTX1 OXGR1 PAPSS1 PCED1B PDE1A PEX5 PIP PLEKHB1 PM20D2 POLR3C POLR3G PPRC1 PRDM13 PRICKLE2 PRR3 RASD2 RGR RHOBTB2 RNASEL ROPN1 ROPN1B RTKN RUNX1T1 RXRB SELENOP SESN1 SFT2D2 SHC4 SHE SIDT1 SINHCAF SLC25A32 SLC2A8 SLC38A6 SLC40A1 SLC4A1AP SLC6A15 SLC7A2 SMIM13 SMIM35 SNED1 SPINK14 SPTSSB SRL STAC STK32B STK38 STRAP SYTL5 TATDN1 TCERG1L TFCP2L1 THPO TK2 TMCC2 TMEM139 TMEM221 TNIK TOMM20 TRIM65 TSC22D3 TSPAN1 TTC6 TTLL4 UGCG URI1 VPS72 VSTM5 VXN WLS WNT7B ZBTB12 ZNF232 ZNF552

Column: 41598_2018_29992_MOESM8_ESM.xlsx-CNV-Unnamed_1
Caption: highest accuracy (90%) and F1 score metrics (see Methods) (Fig. 7B and Supplementary Table **S7**)  Table S7
Genes (29): DLGAP5 DMXL1 DOK7 DTWD2 DUOX1 EHD4 FRMD5 IQGAP2 NBPF14 NREP NRXN3 NUMB PAK6 PANK3 PDE4D PPP2R5E PRB4 PRPF39 RGS7BP RNF180 SGPP1 SPRED1 SRFBP1 SYNE2 TBPL2 VAC14 WDR36 WDR89 YTHDC2
